Source: Rummagene, which extracts columns of genes from supplementary tables. Genes are given as human symbols even where the study used another organism, and not in the table's order.

Genes (14): DLL4 SLC25A21 TKTL2 IDI1 FBXO2 H4C2 BCL10 TYW2 MNS1 CHRNA9 MRPL27 CHAC1 STAR PPIL6
Column: antioxidants-10-00022.nxml--Gene_Symbol
Caption: transcripts most highly expressed in granulosa cells of HA follicles compared to AA follicles (**Table 2**)  Top 50 of most lowly expressed genes (FDR ≤ 0.001) between atretic (n = 3) vs. healthy (n = 3) antral folliclesTMSB15ATIMP4LOC100515066-APOER2DKK2ADAMTS20SPATA6LHTR2ALHCGRZBTB38C4orf33NRG3RFKZUFSPIRAK3LOC100622930LOC100623180SLC7A2PIK3R1KCNJ3APRT

Genes (18): ZUP1 C4orf33 LRP8 SPATA6L ZBTB38 IRAK3 ADAMTS20 APRT NRG3 LHCGR PIK3R1 TMSB15A KCNJ3 TIMP4 DKK2 SLC7A2 RFK HTR2A
Column: antioxidants-10-00022.nxml--Gene_Symbol_1

Paper: PMC7824097
